Paper: PMC5493862
Gene lists read by software from the paper's tables and supplementary files (Rummagene). Names were converted to human gene symbols, whatever the organism studied; row order is not kept.

Column: 12885_2017_3421_MOESM3_ESM.xlsx-182_ca_target_genes-182_target_mRNA_for_30_miRNA_core_related_to_cancer
Caption: investigated the potential mRNA targets, pathways and biological processes affected by this core of **3**  Analysis of target genes, pathways, cellular processes and miRNAs located in lost regions. (XLSX 148 kb)
Genes (181): HDAC2, RELA, SMAD3, TRAF6, ERBB2, TCF7L1, RB1, CASP9, FGF12, WNT3, FZD5, FOXO1, CSF3R, RASSF1, LAMA3, LEF1, CTNNB1, AXIN2, CBL, CBLB, STK4, APC, ROCK2, PIAS2, GSK3B, PTK2, ZBTB16, CTNNA3, IGF1, CCDC6, WNT4, ADCY8, MET, ITGA6, RHOA, FZD3, RASGRP2, RARB, FZD1, ABL1, STAT3, COL4A1, NRAS, CDH1, DVL3, DAPK1, FAS, MDM2, PIK3CG, CDC42, GNA13, SOS1, GLI3, TGFBR1, BIRC5, RALBP1, WNT5A, SMAD2, ETS1, WNT16, MAPK8, STK36, XIAP, WNT9A, MMP9, CDK6, KIT, PTGS2, MSH6, MAPK1, ADCY9, PGF, PIK3R5, CTBP1, GNG11, ELOC, PTGER3, GNAS, FZD8, GNG3, PDGFA, ARNT, CYCS, EP300, FGFR1, PLCB1, IGF1R, TCF7L2, PTCH1, PTGER4, MECOM, FGFR2, FGF14, TGFBR2, GNB1, RUNX1, ADCY1, RALB, EGLN1, TRAF3, GNA11, PIK3R2, WNT9B, PIK3CA, BCL2, PRKX, CRK, RUNX1T1, FGF10, PDGFRB, CXCR4, GNG13, TP53, PLCB3, GNG4, LAMC3, FZD7, ROCK1, PML, PIK3CB, MITF, AKT3, PRKCB, GNB5, CREBBP, RASGRP3, ADCY6, NKX3-1, TCF7, EPAS1, GNG7, ITGAV, E2F3, ADCY4, SHH, SKP2, TGFB2, CDKN1B, JUP, HIF1A, APPL1, CRKL, BRAF, RAC2, CUL2, EDNRB, PPARD, MAPK9, WNT2B, WNT3A, BDKRB2, PLCG2, BCL2L1, CXCL12, IKBKB, SMAD4, VHL, FGF9, HHIP, EDNRA, RAC1, FZD4, PIK3R1, RARA, BIRC3, FGF5, MAX, SLC2A1, PDGFRA, SUFU, FGF2, KRAS, BAX, TPM3, CDK2, GLI2, GNAI3, PTEN, PIK3R3, PRKCA, GNAQ

Column: 12885_2017_3421_MOESM3_ESM.xlsx-48_tumor_supressors-48_tumor_suppressors_target_genes_of_30_miRNA_core
Genes (48): MAX, CDH1, SUFU, APC, RARB, MAPK9, SMAD4, CDKN1B, CUL2, SMAD2, FOXO1, CDK6, BAX, CBL, AXIN2, RHOA, PRKCB, JUP, CREBBP, GSK3B, E2F3, TCF7L2, RB1, WNT5A, EDNRB, IGF1, STAT3, PTEN, EPAS1, TGFBR2, CTNNA3, RASSF1, VHL, EGLN1, CDK2, DAPK1, FAS, ITGAV, HIF1A, SKP2, PTCH1, NKX3-1, PLCB3, TP53, ZBTB16, RUNX1, PML, CXCL12
